Gene lists read by software from the paper's tables and supplementary files (Rummagene). Names were converted to human gene symbols, whatever the organism studied; row order is not kept.

Genes (7): FXYD3, FXYD7, FXYD6, FXYD5, FXYD2, FXYD1, FXYD4
Column: v1.xml-Table_1-Isoform

Paper: PMC8020446
